Gene lists read by software from the paper's tables and supplementary files (Rummagene). Names were converted to human gene symbols, whatever the organism studied; row order is not kept.

Genes (28): SND1, MAP1B, TLN1, RSU1, PSMB2, CLIC4, LARS1, LASP1, GCLM, SERPINE1, LMNA, CALD1, ANXA2, LDHA, GANAB, FUBP1, EEF2, RPL7, MAPRE1, RPS8, TAGLN, IMMT, VDAC1, DPYSL2, NSF, ANXA1, HSPB1, UCHL1
Column: 41598_2017_Article_15424.nxml--Unnamed_3
Caption: 51 in the CardioLC versus the MMLC comparison (Fig. 3). Of all these proteins, **4**  Differentially represented proteins identified by both the 2D DIGE and the shotgun differential analysesGene nameLASP1TLNHSPB1MAP1BCardioLC versus MMLCLMNACALD1EEF2

Genes (81): PLEC, SEPTIN11, SNX3, PDIA3, TLN1, NT5E, FERMT2, SPTBN1, COL1A2, RHOA, AHNAK, RPS5, MVP, VCL, WDR1, HNRNPU, PABPC1, CSPG4, CAND1, LASP1, CSRP2, ATP5F1A, CNN1, JPT1, CALD1, PLS3, MYH9, DYNC1H1, EHD2, ACTN4, MAP1B, HDLBP, IQGAP1, CALU, RRBP1, ANXA5, FN1, CCT2, SERPINH1, TMEM109, FLNC, PDLIM5, MYDGF, ENO1, EIF6, AK4, VIM, HADHB, ANXA2, MSN, ANXA6, FLNA, CAPZA1, HSP90B1, ALDH18A1, RPS18, FBLN2, DSP, RPS19, RPL4, COMT, FLNB, UGDH, ATOX1, MYOF, FHL1, ATP5PB, P4HA1, MAP4, FSCN1, LMNA, EEF2, UBA1, CLTC, EEF1A1, CS, SPTAN1, FHL2, PRPS1, RPLP0, HSPB1
Column: 41598_2017_Article_15424.nxml--Unnamed_2

Genes (6): HSPB1, EEF2, LASP1, CALD1, LMNA, MAP1B
Column: 41598_2017_Article_15424.nxml--Unnamed_0

Paper: PMC5688098
